Paper: PMC13806380
Gene lists read by software from the paper's tables and supplementary files (Rummagene). Names were converted to human gene symbols, whatever the organism studied; row order is not kept.

Column: v1.xml-Table_1-Antibody
Genes (12): NLRP3, HAVCR1, C5, C3, PSMB5, PSMC5, PSMA4, C5AR1, GAPDH, PSMB10, PSMB8, PSMB9
